Paper: PMC11666914
Source: Rummagene, which extracts columns of genes from supplementary tables. Genes are given as human symbols even where the study used another organism, and not in the table's order.

Column: FSN3-12-10903-s002.xlsx-Supplementary_Table_3-Unnamed_7
Genes (27): ABCG2 AHR APOE ARID2 BAZ1B BMAL1 CYP2A6 DPYD FERMT3 FTO HMGB1 JMJD1C LRRN2 MLXIPL MTCH2 NEGR1 NRXN3 POR RANBP17 REEP3 SERPINA1 SLC39A8 SND1 WSCD2 XKR6 ZC3H7B ZSCAN12
